Source: Rummagene, which extracts columns of genes from supplementary tables. Genes are given as human symbols even where the study used another organism, and not in the table's order.

Genes (79): ABCC5, ABL1, ATR, BARD1, BCL9, BIN1, BIVM, BIVM-ERCC5, BRIP1, CARD11, CBFA2T3, CBL, CCDC88C, CDH18, CDK5RAP2, CDK6, CENPF, DIS3L2, DPYD, DUSP22, EPC1, EPHB6, ERCC3, ERCC5, EWSR1, FLI1, FLT1, FN1, GATA3, HDAC4, HK2, ILF3, ITK, KAT6A, KRAS, LASP1, LMO2, MADD, MAP3K14, MC1R, MCM7, MFNG, NBR1, NCSTN, NF2, NSD3, NXPH4, PCM1, PCNA, PDGFB, PER1, PIK3CG, POLD1, PRDM16, PSMB9, PTPRD, RB1CC1, RICTOR, RRM1, SETDB1, SLITRK5, SMAD3, SMARCA4, SPATS2L, SYK, SYNE1, TACC2, TEK, TET1, TNPO2, TP53, TYK2, UNC13D, WDFY3, ZACN, ZEB2, ZFHX3, ZIC4, ZNF521
Column: 41698_2025_993_MOESM2_ESM.xlsx-RNA-unique_variants_Impacts-Gene_Name

Paper: PMC12166063
